Paper: PMC3003432
Source: Rummagene, which extracts columns of genes from supplementary tables. Genes are given as human symbols even where the study used another organism, and not in the table's order.

Column: v1.xml-Table_2-Putative_Targets2; v1.xml-Table_3-Gene_Target
Genes (7): CCNG1 CPE KRT1 MATR3 PSMC6 PUM2 TXNIP
